Paper: PMC8127248
Source: Rummagene, which extracts columns of genes from supplementary tables. Genes are given as human symbols even where the study used another organism, and not in the table's order.

Column: 13229_2021_431_MOESM1_ESM.xlsx-S1_Genetics-Table_S1_DDX3X_variants_in_the_cohort
Caption: Fifteen individuals (**1**)  Additional file 1: Table S1. DDX3X variants in the cohort. Table S2: Individual scores on neuropsychological evaluation. Table S3: Medical comorbidities. Table S4: Brain MRI findings. Table S5: Neurological examination. Table S6: Summary of dysmorphic features. Table S7: Statistics and Cohen’s D for genotype-phenotype analysis
Genes (12): DHX8, DDX11, DDX10, SKIC2, DDX3X, ID1, DDX5, DDX4, DHX15, DDX6, DDX1, DHX9

Column: 13229_2021_431_MOESM1_ESM.xlsx-S4_Brain_MRI-Table_S4_Brain_MRI_findings
Genes (10): DHX9, DHX15, DHX8, DDX4, DDX3X, DDX6, DDX5, SKIC2, DDX10, DDX11

Column: 13229_2021_431_MOESM1_ESM.xlsx-S5_Neurological_Examination-Table_S5_Neurological_examination
Genes (11): DDX4, DDX6, DDX5, DDX3X, DDX10, DHX15, DDX1, DHX9, DDX11, SKIC2, DHX8
